Paper: PMC11773036
Source: Rummagene, which extracts columns of genes from supplementary tables. Genes are given as human symbols even where the study used another organism, and not in the table's order.

Column: mmc1.pdf-14-Products_name
Genes (7): C12orf57, C5, C7, C6, C4A, C2, C9
